Paper: PMC11971427
Source: Rummagene, which extracts columns of genes from supplementary tables. Genes are given as human symbols even where the study used another organism, and not in the table's order.

Column: 41467_2025_58330_MOESM11_ESM.xlsx-Monocytes-Supplementary_Data_8a_WGCNA_co-expression_modules; 41467_2025_58330_MOESM11_ESM.xlsx-Monocytes-Unnamed_3
Genes (459): ACO1 ACOT11 ACTG1 ACYP1 ADAMTS10 ADAMTS5 ADAR ADGRL2 ADSS1 AFF1 AFG3L2 AIDA AKR1B1 ALKBH2 ANAPC16 ANKFY1 ANKRD22 ANKRD46 APEX1 APOBEC3C APOL2 APOL3 APOL6 ARF3 ARHGEF3 ARL14EPL ARMH1 ARRDC2 ASB6 ATF4 ATG2A ATP1B1 ATP5F1A ATP5MC3 ATP5MJ AZU1 B4GALT5 BAIAP2L1 BOLA3 BRCA2 BRK1 BTF3 C10orf143 C12orf43 C1GALT1 C2CD2 C3orf18 C9orf78 CA8 CAMK2D CAMSAP1 CASP10 CATSPER1 CATSPERG CD274 CD2AP CD38 CD52 CD80 CD99 CDA CELSR2 CFAP47 CFL1 CHCHD3 CKMT2 CLNS1A CLVS1 CMSS1 CMTR1 COA1 COPG2 COPRS COPZ2 COX6A1 COX7A2L COX7C CRAMP1 CRTAP CSNK1E CSTA CUL1 DAP3 DDX60 DELE1 DERL1 DGKI DHRSX DHTKD1 DIP2B DNAH6 DOCK6 DOCK8 DRC1 DTWD2 DTX3L DYNLL2 EEF1B2 EFCAB11 EIF2AK2 EIF2D EIF2S2 EIF3F EIF3H EIF3L EIF4E2 EIF5A ELMO3 EPB41L2 EPSTI1 ERN1 EXTL3 FAM131B FAM161B FAM78A FAM8A1 FANCL FARP1 FBL FGFBP3 FKBP1C FMNL2 FMO5 FRMD3 FSCN1 FXYD5 GABARAPL2 GADD45A GAS6 GBP1 GBP2 GBP3 GBP4 GBP5 GCH1 GLRX5 GLT8D2 GLYCTK GNB1L GPATCH4 GPI GPR161 GSPT2 GTF3A GXYLT2 HAPLN3 HELB HEMK1 HERC5 HESX1 HNRNPDL HS3ST4 HSH2D HSP90AA1 HTRA1 ICAM3 IER5L IFI16 IFI44 IFI44L IFIH1 IL23A IL27 IL31RA IMPDH2 INSL6 ITIH3 JAK2 KCNJ10 KCNJ15 KCTD11 KDM1B KIAA1958 KIF16B KRT23 LAP3 LDLR LOC122455342 LPAR5 LPCAT2 LRRC75A LRRCC1 LSM11 LTBP3 LYN LYRM4 MAGED1 MAP3K13 MAP4K1 MAPDA MARCKS MASTL MCM6 MECR MED10 MED19 METTL22 MGMT MICU1 MIEN1 MISP3 MOB1A MRPL21 MRPL45 MRPL9 MRPS15 MSLN MTHFD2 MUS81 N4BP1 NACA NADK NAIP NBEAL1 NCOA7 NDUFAB1 NFKB2 NFKBIB NHSL1 NLE1 NLRC5 NMI NOPCHAP1 NPM3 NSA2 NT5C3A NUCB2 OOEP OSBPL5 P2RX7 P4HTM PA2G4 PABIR3 PARP11 PARP12 PARP14 PARP9 PARVB PC PCBP2 PCDH11Y PDCD1LG2 PDXK PEBP1 PECR PELI3 PFDN5 PGAP1 PHACTR2 PHF1 PHF2 PHYH PIGP PITPNC1 PKP2 PLCD3 PLD4 PLP2 PLXNB1 PMM1 PNPT1 POLA1 POLQ POLR1E PORCN POU6F1 PPM1K PPP1R14B PPP4R1 PRCP PSMA4 PUS7 QARS1 QPCTL RAB39A RAB40B RAB4A RAB5C RABGAP1L RACK1 RAD51AP1 RASGRP3 RBBP8 RBM3 RCAN3 RCC1 RELB RERE RGL1 RHBDF2 RIGI RIMKLB RIPOR3 RMI2 RNF144A RNF213 RPL10 RPL10A RPL11 RPL12 RPL13A RPL14 RPL19 RPL23 RPL24 RPL27 RPL27A RPL29 RPL3 RPL30 RPL31 RPL34 RPL37 RPL37A RPL38 RPL4 RPL6 RPL7A RPLP0 RPS11 RPS12 RPS13 RPS15A RPS18 RPS20 RPS21 RPS23 RPS24 RPS25 RPS27 RPS29 RPS3 RPS5 RPS6 RPS7 RPS8 RSF1 SAMD1 SAMD4A SAMD9 SAMD9L SAMHD1 SCART1 SCML1 SCO2 SEC11A SEMA7A SEZ6L SHC1 SIRPG SKIC8 SLC25A15 SLC25A5 SLC37A1 SLC7A1 SLFN5 SMCHD1 SMOX SMTNL1 SP110 SP140 SPARC SPIRE2 SPNS3 SPTBN5 SPTLC2 SREBF2 SRSF8 SSB SSBP3 STAMBPL1 STAT1 STAT2 STEAP3 STX16 STXBP1 SUCNR1 SULF2 SYNGR1 SYT11 SZRD1 TAGLN2 TANC2 TAPBP TARM1 TBKBP1 TCEAL8 TCF4 TDRD7 TENT5A TEP1 TESC TEX2 TFDP1 THEM4 TIGD6 TLDC2 TMEM123 TMEM184B TNFSF13B TNIK TP53I11 TPM2 TPMT TPPP3 TPRG1 TPT1 TRIM2 TRIM25 TRIM41 TRIM7 TRIP6 TRMT2A TSPAN9 TTLL1 TUBB UBAC1 UBE2L5 UBTD1 UBXN8 UCK2 UNC13B UNC5D UQCRB UQCRH UQCRHL UXT VCF2 VRK2 WARS1 XAF1 XPO6 XRN1 ZBP1 ZC3H12D ZC3HAV1 ZCCHC2 ZFP62 ZFTA ZHX2 ZHX3 ZMYND15 ZMYND19 ZNF256 ZNF268 ZNF28 ZNF283 ZNF318 ZNF345 ZNF395 ZNF426 ZNF480 ZNF525 ZNF573 ZNF623 ZNF649 ZNF684 ZNF90 ZSWIM7

Column: 41467_2025_58330_MOESM11_ESM.xlsx-Monocytes-Unnamed_1
Genes (470): ACO1 ACOT11 ACTG1 ACYP1 ADAMTS10 ADAMTS5 ADAR ADGRL2 ADSS1 AFF1 AFG3L2 AIDA AKR1B1 ALKBH2 ANAPC16 ANKFY1 ANKRD22 ANKRD46 APEX1 APOBEC3C APOL2 APOL3 APOL6 ARF3 ARHGEF3 ARL14EPL ARMH1 ARRDC2 ASB6 ATF4 ATG2A ATP1B1 ATP5F1A ATP5MC3 ATP5MJ AZU1 B4GALT5 BAIAP2L1 BOLA3 BRCA2 BRK1 BTF3 C10orf143 C12orf43 C1GALT1 C2CD2 C3orf18 C9orf78 CA8 CAMK2D CAMSAP1 CASP10 CATSPER1 CATSPERG CD274 CD2AP CD38 CD52 CD80 CD99 CDA CELSR2 CFAP47 CFL1 CHCHD3 CKMT2 CLNS1A CLVS1 CMSS1 CMTR1 COA1 COPG2 COPRS COPZ2 COX6A1 COX7A2L COX7C CRAMP1 CRTAP CSNK1E CSTA CUL1 DAP3 DDX60 DELE1 DERL1 DGKI DHRSX DHTKD1 DIP2B DNAH6 DOCK6 DOCK8 DRC1 DTWD2 DTX3L DYNLL2 EEF1B2 EFCAB11 EIF2AK2 EIF2D EIF2S2 EIF3F EIF3H EIF3L EIF4E2 EIF5A ELMO3 EPB41L2 EPSTI1 ERN1 EXTL3 FAM131B FAM161B FAM78A FAM8A1 FANCL FARP1 FBL FGFBP3 FKBP1C FMNL2 FMO5 FRMD3 FSCN1 FXYD5 GABARAPL2 GADD45A GAS6 GBP1 GBP2 GBP3 GBP4 GBP5 GCH1 GLRX5 GLT8D2 GLYCTK GNB1L GPATCH4 GPI GPR161 GSPT2 GTF3A GXYLT2 HAPLN3 HELB HEMK1 HERC5 HESX1 HNRNPDL HS3ST4 HSH2D HSP90AA1 HTRA1 ICAM3 IER5L IFI16 IFI44 IFI44L IFIH1 IL23A IL27 IL31RA IMPDH2 INSL6 ITIH3 JAK2 KCNJ10 KCNJ15 KCTD11 KDM1B KIAA1958 KIF16B KRT23 LAP3 LDLR LPAR5 LPCAT2 LRRC75A LRRCC1 LSM11 LTBP3 LYN LYRM4 MAGED1 MAP3K13 MAP4K1 MAPDA MARCKS MASTL MCM6 MECR MED10 MED19 METTL22 MGMT MICU1 MIEN1 MISP3 MOB1A MRPL21 MRPL45 MRPL9 MRPS15 MSLN MT-ATP6 MT-ATP8 MT-CO1 MT-CO2 MT-CO3 MT-CYB MT-ND1 MT-ND2 MT-ND4 MT-ND4L MT-ND5 MT-ND6 MTHFD2 MUS81 N4BP1 NACA NADK NAIP NBEAL1 NCOA7 NDUFAB1 NFKB2 NFKBIB NHSL1 NLE1 NLRC5 NMI NOPCHAP1 NPM3 NSA2 NT5C3A NUCB2 OOEP OSBPL5 P2RX7 P4HTM PA2G4 PABIR3 PARP11 PARP12 PARP14 PARP9 PARVB PC PCBP2 PCDH11Y PDCD1LG2 PDXK PEBP1 PECR PELI3 PFDN5 PGAP1 PHACTR2 PHF1 PHF2 PHYH PIGP PITPNC1 PKP2 PLCD3 PLD4 PLP2 PLXNB1 PMM1 PNPT1 POLA1 POLQ POLR1E PORCN POU6F1 PPM1K PPP1R14B PPP4R1 PRCP PSMA4 PUS7 QARS1 QPCTL RAB39A RAB40B RAB4A RAB5C RABGAP1L RACK1 RAD51AP1 RASGRP3 RBBP8 RBM3 RCAN3 RCC1 RELB RERE RGL1 RHBDF2 RIGI RIMKLB RIPOR3 RMI2 RNF144A RNF213 RPL10 RPL10A RPL11 RPL12 RPL13A RPL14 RPL19 RPL23 RPL24 RPL27 RPL27A RPL29 RPL3 RPL30 RPL31 RPL34 RPL37 RPL37A RPL38 RPL4 RPL6 RPL7A RPLP0 RPS11 RPS12 RPS13 RPS15A RPS18 RPS20 RPS21 RPS23 RPS24 RPS25 RPS27 RPS29 RPS3 RPS5 RPS6 RPS7 RPS8 RSF1 SAMD1 SAMD4A SAMD9 SAMD9L SAMHD1 SCART1 SCML1 SCO2 SEC11A SEMA7A SEZ6L SHC1 SIRPG SKIC8 SLC25A15 SLC25A5 SLC37A1 SLC7A1 SLFN5 SMCHD1 SMOX SMTNL1 SP110 SP140 SPARC SPIRE2 SPNS3 SPTBN5 SPTLC2 SREBF2 SRSF8 SSB SSBP3 STAMBPL1 STAT1 STAT2 STEAP3 STX16 STXBP1 SUCNR1 SULF2 SYNGR1 SYT11 SZRD1 TAGLN2 TANC2 TAPBP TARM1 TBKBP1 TCEAL8 TCF4 TDRD7 TENT5A TEP1 TESC TEX2 TFDP1 THEM4 TIGD6 TLDC2 TMEM123 TMEM184B TNFSF13B TNIK TP53I11 TPM2 TPMT TPPP3 TPRG1 TPT1 TRIM2 TRIM25 TRIM41 TRIM7 TRIP6 TRMT2A TSPAN9 TTLL1 TUBB UBAC1 UBE2L5 UBTD1 UBXN8 UCK2 UNC13B UNC5D UQCRB UQCRH UQCRHL UXT VCF2 VRK2 WARS1 XAF1 XPO6 XRN1 ZBP1 ZC3H12D ZC3HAV1 ZCCHC2 ZFP62 ZFTA ZHX2 ZHX3 ZMYND15 ZMYND19 ZNF256 ZNF268 ZNF28 ZNF283 ZNF318 ZNF345 ZNF395 ZNF426 ZNF480 ZNF525 ZNF573 ZNF623 ZNF649 ZNF684 ZNF90 ZSWIM7

Column: 41467_2025_58330_MOESM11_ESM.xlsx-Neutrophils-Supplementary_Data_8b_WGCNA_co-expression_modules; 41467_2025_58330_MOESM11_ESM.xlsx-Neutrophils-Unnamed_3
Genes (576): ABCC5 ABCD1 ACO1 ACOT9 ADAM19 ADAR ADCY7 ADGRE3 ADPRHL1 AEN AFF1 AGO1 AGRN AIDA AKAP8L ANKFY1 ANKRD22 ANKRD52 ANPEP ANXA10 ANXA2 ANXA2R ANXA7 AP2M1 APMAP APOBEC3F APOBEC3G APOL1 APOL2 APOL3 APOL6 ARK2N ARL17B ARL3 ARPC2 ARSG ASPHD2 ATF3 ATG3 ATG9A ATP6V0B ATXN7 AZI2 AZU1 BARD1 BATF2 BAZ1A BBX BCL2 BCR BLTP1 BMPR2 BRCA2 BRD1 BRF1 BRICD5 BRK1 BST2 BTN2A2 BTN3A1 BTN3A2 BTN3A3 C17orf67 C19orf12 C1GALT1 C1QA C5 C5AR2 CARD16 CASC3 CASP1 CASP10 CASP4 CASP5 CBX6 CCDC167 CCDC194 CCDC77 CCNJL CCNY CD2AP CD69 CD74 CDK17 CDK9 CEACAM1 CEBPA CEP162 CETP CGAS CHD3 CHMP5 CHRNB1 CHRNB2 CIB3 CIITA CIMAP1B CLEC1A CLIP1 CMPK2 CMTR1 CNIH1 CNP CNTRL COPZ1 COQ8A CORO1C COX5A CPSF7 CPVL CREB3L2 CROCC2 CSF2RA CSNK1E CYB561D1 CYP26B1 CYSLTR1 DAPP1 DBF4B DCAF11 DCUN1D2 DDHD1 DDX41 DDX42 DDX59 DDX60 DDX60L DELE1 DENND1A DHRS9 DHX58 DISC1 DLGAP1 DNAJB12 DNAJB2 DNAJC1 DNAJC13 DNAJC15 DNM2 DOCK4 DOCK8 DRAP1 DRC12 DTX3L EIF2AK2 EIF2B5 EIF4E2 EIF4G1 EIF4G3 ELANE ELF1 EMC9 ENDOU ENDOV ENO1 EPB41L3 EPB41L5 EPSTI1 ERAP2 ERP29 ETV7 EVL EXO5 EXOC3L1 EXOSC9 FAM111A FAM131A FAM219A FANCA FANCL FAP FAR2 FBXO39 FBXO6 FGD2 FKRP FLII FLYWCH2 FMNL2 FRMD3 GABBR1 GALM GALNT3 GATAD2B GBP1 GBP2 GBP3 GBP4 GBP5 GBP6 GIMAP2 GIMAP4 GLT1D1 GMEB2 GNAS GNB4 GNMT GORASP1 GPATCH11 GRAMD1B GSTK1 GTPBP2 GYS1 HEATR5B HEG1 HELZ2 HERC5 HERC6 HES4 HIVEP2 HK1 HLA-DMB HLA-DPA1 HLA-DPB1 HLA-DRA HLA-E HNRNPLL HSH2D HYAL1 HYAL2 IDO1 IFI16 IFI35 IFI44 IFI44L IFI6 IFIH1 IFIT5 IFITM3 IGF1R IGF2BP3 IL1RN IL23A INPP5K IPO7 IRAK1 IRF2 IRF5 IRF7 IRF9 ISG15 ISG20 ITGB4 ITPRID2 ITPRIPL2 IZUMO4 KARS1 KCNQ1 KCTD20 KDM3B KIAA0319L KIAA1958 KLC4 KLF5 KLHL21 KMT5B KPNB1 KPTN LAMP1 LAMP3 LAP3 LCN2 LGALS9 LHFPL2 LIPA LIPM LMO2 LPCAT2 LPCAT4 LRCH3 LRP1 LRRC8A LY6E LYRM1 LYSMD2 MAD2L1BP MAP2K7 MAPK13 MAST3 MASTL MATCAP1 MBD6 METTL4 MFAP3L MIA3 MLXIP MMS19 MOAP1 MOV10 MPO MT2A MTBP MTF2 MVB12A MX1 MX2 MXI1 MYOF NAA25 NAGK NAPA NASP NATD1 NCOA7 NDC80 NDUFB6 NFIC NFRKB NKD1 NLRC5 NLRP12 NLRX1 NMI NOD1 NPL NPLOC4 NPRL2 NT5C3A NTNG2 NUB1 NUP205 NXT2 OAS1 OAS2 OAS3 OASL OSBPL1A PABIR3 PANK2 PARP10 PARP11 PARP12 PARP14 PARP9 PCBP2 PCGF5 PDHB PGK1 PGM1 PGP PHACTR2 PHAF1 PHF11 PHF24 PHKG2 PI4K2B PIK3AP1 PIK3CD PIP5K1C PLAAT4 PLCG2 PLSCR1 PLSCR2 PLVAP PLXNB2 PML PNPLA2 PNPT1 POLG PPFIA1 PPM1K PPP2R1A PPP2R5D PRDX6 PRKACA PRKAG2 PRKCE PRKX PRPF40A PRRT4 PRXL2B PSMA7 PSMB8 PSMB9 PSMD1 PSME1 PSME2 PTGES2 PTK2B PTP4A3 PTPN23 PXK PYURF RAB36 RAB40C RAB4A RAB8A RAI1 RANGAP1 RASGRP3 RASSF1 RBCK1 RBM28 RBM43 RBP7 REC8 RERE RHBDF2 RHOA RHOT1 RIF1 RIGI RILPL1 RIN2 RING1 RIPK2 RNASEH2B RNF144A RNF213 RNF4 RNF44 RNPEPL1 ROCK2 RPN1 RPS6KA1 RSAD2 RSPH9 RTF1 RTP4 RUBCN RUFY1 RXRA SAMD1 SAMD9 SAMD9L SAMHD1 SAT1 SCARB2 SCN3B SCO2 SEC24D SELENOI SELENOO SEPTIN4 SERPING1 SESTD1 SETD1A SETD3 SFXN5 SH3TC1 SHFL SHISA5 SIGLEC1 SIGLEC9 SLC16A5 SLC19A1 SLC25A28 SLC25A5 SLC27A3 SLC2A1 SLC2A6 SLC36A1 SLC37A3 SLC6A6 SLFN5 SMAD3 SMCO4 SMTNL1 SNTB1 SORT1 SP100 SP110 SP140 SP140L SPATS2L SPOCK2 SRBD1 SRGAP2 SRGAP2C SSB SSH1 ST3GAL5 STAP1 STAT1 STAT2 STOML1 STRN4 STX17 SULF2 SURF4 SYN1 SYN2 SYNPO2 TADA2B TAF4 TAFA2 TAFAZZIN TARBP1 TASL TBC1D13 TBC1D25 TBXAS1 TCF4 TDP2 TDRD7 TENT5A TEX53 TFEC TGFBI THAP4 THRA TIMELESS TIMM10 TIRAP TLDC2 TMEM123 TMEM132D TMEM181 TMEM229B TMEM268 TMEM39B TMEM62 TMEM70 TMPO TNFRSF10A TNFSF10 TNFSF13B TNIK TNK2 TOLLIP TOM1L2 TOP3A TOR1B TP53I11 TRAFD1 TRANK1 TREML2 TRIB2 TRIM14 TRIM21 TRIM25 TRIM26 TRIM38 TRIM5 TRIM56 TRIM69 TRIM8 TSC1 TSLIG3C TTC21A TTC38 TTC39B TUBGCP2 TYMP UBA7 UBE2L6 ULK1 UNC93B1 USP18 USP25 UTRN VAMP5 VAT1 VRK2 WARS1 WDR86 XAF1 XRN1 YDJC YWHAG ZBP1 ZBTB48 ZC3HAV1 ZCCHC2 ZDHHC3 ZFYVE26 ZNF124 ZNF185 ZNF200 ZNF263 ZNF496 ZNF592 ZNF608 ZNF684 ZNF746 ZNG1E

Column: 41467_2025_58330_MOESM11_ESM.xlsx-Neutrophils-Unnamed_1
Genes (575): ABCC5 ABCD1 ACO1 ACOT9 ADAM19 ADAR ADCY7 ADGRE3 ADPRHL1 AEN AFF1 AGRN AIDA AKAP8L ANKFY1 ANKRD22 ANKRD52 ANPEP ANXA10 ANXA2 ANXA2R ANXA7 AP2M1 APMAP APOBEC3F APOBEC3G APOL1 APOL2 APOL3 APOL6 ARK2N ARL17B ARL3 ARPC2 ARSG ASPHD2 ATF3 ATG3 ATG9A ATP6V0B ATXN7 AZI2 AZU1 BARD1 BATF2 BAZ1A BBX BCL2 BCR BLTP1 BMPR2 BRCA2 BRD1 BRF1 BRICD5 BRK1 BST2 BTN2A2 BTN3A1 BTN3A2 BTN3A3 C17orf67 C19orf12 C1GALT1 C1QA C5 C5AR2 CARD16 CASC3 CASP1 CASP10 CASP4 CASP5 CBX6 CCDC167 CCDC194 CCDC77 CCNJL CCNY CD2AP CD69 CD74 CDK17 CDK9 CEACAM1 CEBPA CEP162 CETP CGAS CHD3 CHMP5 CHRNB1 CHRNB2 CIB3 CIITA CIMAP1B CLEC1A CLIP1 CMPK2 CMTR1 CNIH1 CNP CNTRL COPZ1 COQ8A CORO1C COX5A CPSF7 CPVL CREB3L2 CROCC2 CSF2RA CSNK1E CYB561D1 CYP26B1 CYSLTR1 DAPP1 DBF4B DCAF11 DCUN1D2 DDHD1 DDX41 DDX42 DDX59 DDX60 DDX60L DELE1 DENND1A DHRS9 DHX58 DISC1 DLGAP1 DNAJB12 DNAJB2 DNAJC1 DNAJC13 DNAJC15 DNM2 DOCK4 DOCK8 DRAP1 DRC12 DTX3L EIF2AK2 EIF2B5 EIF4E2 EIF4G1 EIF4G3 ELANE ELF1 EMC9 ENDOU ENDOV ENO1 EPB41L3 EPB41L5 EPSTI1 ERAP2 ERP29 ETV7 EVL EXO5 EXOC3L1 EXOSC9 FAM111A FAM131A FAM219A FANCA FANCL FAP FAR2 FBXO39 FBXO6 FGD2 FKRP FLII FLYWCH2 FMNL2 FRMD3 GABBR1 GALM GALNT3 GATAD2B GBP1 GBP2 GBP3 GBP4 GBP5 GBP6 GIMAP2 GIMAP4 GLT1D1 GMEB2 GNAS GNB4 GNMT GORASP1 GPATCH11 GRAMD1B GSTK1 GTPBP2 GYS1 HEATR5B HEG1 HELZ2 HERC5 HERC6 HES4 HIVEP2 HK1 HLA-DMB HLA-DPA1 HLA-DPB1 HLA-DRA HLA-E HNRNPLL HSH2D HYAL1 HYAL2 IDO1 IFI16 IFI35 IFI44 IFI44L IFI6 IFIH1 IFIT5 IFITM3 IGF1R IGF2BP3 IL1RN IL23A INPP5K IPO7 IRAK1 IRF2 IRF5 IRF7 IRF9 ISG15 ISG20 ITGB4 ITPRID2 ITPRIPL2 IZUMO4 KARS1 KCNQ1 KCTD20 KDM3B KIAA0319L KIAA1958 KLC4 KLF5 KLHL21 KMT5B KPNB1 KPTN LAMP1 LAMP3 LAP3 LCN2 LGALS9 LHFPL2 LIPA LIPM LMO2 LPCAT2 LPCAT4 LRCH3 LRP1 LRRC8A LY6E LYRM1 LYSMD2 MAD2L1BP MAP2K7 MAPK13 MAST3 MASTL MATCAP1 MBD6 METTL4 MFAP3L MIA3 MLXIP MMS19 MOAP1 MOV10 MPO MT2A MTBP MTF2 MVB12A MX1 MX2 MXI1 MYOF NAA25 NAGK NAPA NASP NATD1 NCOA7 NDC80 NDUFB6 NFIC NFRKB NKD1 NLRC5 NLRP12 NLRX1 NMI NOD1 NPL NPLOC4 NPRL2 NT5C3A NTNG2 NUB1 NUP205 NXT2 OAS1 OAS2 OAS3 OASL OSBPL1A PABIR3 PANK2 PARP10 PARP11 PARP12 PARP14 PARP9 PCBP2 PCGF5 PDHB PGK1 PGM1 PGP PHACTR2 PHAF1 PHF11 PHF24 PHKG2 PI4K2B PIK3AP1 PIK3CD PIP5K1C PLAAT4 PLCG2 PLSCR1 PLSCR2 PLVAP PLXNB2 PML PNPLA2 PNPT1 POLG PPFIA1 PPM1K PPP2R1A PPP2R5D PRDX6 PRKACA PRKAG2 PRKCE PRKX PRPF40A PRRT4 PRXL2B PSMA7 PSMB8 PSMB9 PSMD1 PSME1 PSME2 PTGES2 PTK2B PTP4A3 PTPN23 PXK PYURF RAB36 RAB40C RAB4A RAB8A RAI1 RANGAP1 RASGRP3 RASSF1 RBCK1 RBM28 RBM43 RBP7 REC8 RERE RHBDF2 RHOA RHOT1 RIF1 RIGI RILPL1 RIN2 RING1 RIPK2 RNASEH2B RNF144A RNF213 RNF4 RNF44 RNPEPL1 ROCK2 RPN1 RPS6KA1 RSAD2 RSPH9 RTF1 RTP4 RUBCN RUFY1 RXRA SAMD1 SAMD9 SAMD9L SAMHD1 SAT1 SCARB2 SCN3B SCO2 SEC24D SELENOI SELENOO SEPTIN4 SERPING1 SESTD1 SETD1A SETD3 SFXN5 SH3TC1 SHFL SHISA5 SIGLEC1 SIGLEC9 SLC16A5 SLC19A1 SLC25A28 SLC25A5 SLC27A3 SLC2A1 SLC2A6 SLC36A1 SLC37A3 SLC6A6 SLFN5 SMAD3 SMCO4 SMTNL1 SNTB1 SORT1 SP100 SP110 SP140 SP140L SPATS2L SPOCK2 SRBD1 SRGAP2 SRGAP2C SSB SSH1 ST3GAL5 STAP1 STAT1 STAT2 STOML1 STRN4 STX17 SULF2 SURF4 SYN1 SYN2 SYNPO2 TADA2B TAF4 TAFA2 TAFAZZIN TARBP1 TASL TBC1D13 TBC1D25 TBXAS1 TCF4 TDP2 TDRD7 TENT5A TEX53 TFEC TGFBI THAP4 THRA TIMELESS TIMM10 TIRAP TLDC2 TMEM123 TMEM132D TMEM181 TMEM229B TMEM268 TMEM39B TMEM62 TMEM70 TMPO TNFRSF10A TNFSF10 TNFSF13B TNIK TNK2 TOLLIP TOM1L2 TOP3A TOR1B TP53I11 TRAFD1 TRANK1 TREML2 TRIB2 TRIM14 TRIM21 TRIM25 TRIM26 TRIM38 TRIM5 TRIM56 TRIM69 TRIM8 TSC1 TSLIG3C TTC21A TTC38 TTC39B TUBGCP2 TYMP UBA7 UBE2L6 ULK1 UNC93B1 USP18 USP25 UTRN VAMP5 VAT1 VRK2 WARS1 WDR86 XAF1 XRN1 YDJC YWHAG ZBP1 ZBTB48 ZC3HAV1 ZCCHC2 ZDHHC3 ZFYVE26 ZNF124 ZNF185 ZNF200 ZNF263 ZNF496 ZNF592 ZNF608 ZNF684 ZNF746 ZNG1E

Column: 41467_2025_58330_MOESM11_ESM.xlsx-Eosinophils-Supplementary_Data_8c_WGCNA_co-expression_modules; 41467_2025_58330_MOESM11_ESM.xlsx-Eosinophils-Unnamed_3
Genes (198): ABCD1 ACOX3 ADAR ADM AGRN AMBRA1 ANK3 AP5S1 APOL6 ATP13A1 BACH2 BBLN BST1 BST2 C1R CASP10 CCDC154 CCDC194 CD177 CD7 CETP CHMP5 CIB3 CIMAP1B CLEC4D CLEC4E CMPK2 CMTR1 CNP CRISPLD2 CSF2RA CSF3R CXCR1 CYB561 DCUN1D2 DDX60 DDX60L DGKD DHX58 DNPEP DTX3L DYSF EFHD2 EIF2AK2 EPSTI1 FANCA FUCA1 GADD45GIP1 GBP1 GBP2 GBP3 GBP4 GBP5 GDAP1 GPR27 HELZ2 HERC5 HERC6 HIVEP2 HLA-A HLA-B HLA-C HLA-DOB HLA-E HLA-G HSH2D IFI27 IFI35 IFI44 IFI44L IFI6 IFIH1 IFIT5 IFITM3 IRF7 IRF8 IRS1 ISG15 ISY1-RAB43 JAK3 KCNJ15 KLHDC7B LAIR2 LAMP3 LAP3 LGALS3BP LGALS9 LILRB1 LMTK1 LOC102724594 LOC400499 LOXHD1 LY6E MAP4K4 MARCKS MEFV MICU1 MME MMP9 MNMIP1 MOV10 MRPL54 MT2A MTCL1 MVB12A MX1 MX2 NBPF14 NOMO3 NOP53 NPC2 OARD1 OAS1 OAS2 OAS3 OASL PALM2AKAP2 PARP10 PARP12 PARP14 PARP9 PDGFC PELI3 PLSCR1 PML PNPT1 POLRMT PPM1K PROK2 PSMB8 PSME1 PSME2 QPCT RHBDF2 RHOC RHOF RNF213 RPS4Y1 RSAD2 RTP4 RUBCNL S100A12 SAMHD1 SCO2 SECTM1 SH3RF1 SHFL SHISA5 SIGLEC12 SLC15A3 SLC28A3 SLC38A5 SLC60A1 SMTNL1 SP100 SP140L SPATS2L SRC SRGAP2B SSH2 STAT1 STAT2 TAPBP TDRD7 TESC TIMM10 TLR10 TLR8 TMC4 TMEM18 TNK2 TRIM25 TUBA8 TYMP UBA52 UBE2L6 UNC93B1 USP18 VNN1 VNN2 VPS35L VPS53 VSIG10L VWF WDFY3 WDR86 XAF1 ZBP1 ZBTB5 ZCCHC2 ZDHHC14 ZFP36L1 ZNF496 ZNF579 ZNF618 ZNF628 ZNF689 ZNHIT2

Column: 41467_2025_58330_MOESM11_ESM.xlsx-Eosinophils-Unnamed_1
Genes (196): ABCD1 ACOX3 ADAR ADM AGRN AMBRA1 ANK3 AP5S1 APOL6 ATP13A1 BACH2 BBLN BST1 BST2 C1R CASP10 CCDC154 CCDC194 CD177 CD7 CETP CHMP5 CIB3 CIMAP1B CLEC4D CLEC4E CMPK2 CMTR1 CNP CRISPLD2 CSF2RA CSF3R CXCR1 CYB561 DCUN1D2 DDX60 DDX60L DGKD DHX58 DNPEP DTX3L DYSF EFHD2 EIF2AK2 EPSTI1 FANCA FUCA1 GADD45GIP1 GBP1 GBP2 GBP3 GBP4 GBP5 GDAP1 GPR27 HELZ2 HERC5 HERC6 HIVEP2 HLA-A HLA-B HLA-C HLA-DOB HLA-E HLA-G HSH2D IFI27 IFI35 IFI44 IFI44L IFI6 IFIH1 IFIT5 IFITM3 IRF7 IRF8 IRS1 ISG15 ISY1-RAB43 JAK3 KCNJ15 KLHDC7B LAIR2 LAMP3 LAP3 LGALS3BP LGALS9 LILRB1 LMTK1 LOXHD1 LY6E MAP4K4 MARCKS MEFV MICU1 MME MMP9 MNMIP1 MOV10 MRPL54 MT2A MTCL1 MVB12A MX1 MX2 NBPF14 NOMO3 NOP53 NPC2 OARD1 OAS1 OAS2 OAS3 OASL PALM2AKAP2 PARP10 PARP12 PARP14 PARP9 PDGFC PELI3 PLSCR1 PML PNPT1 POLRMT PPM1K PROK2 PSMB8 PSME1 PSME2 QPCT RHBDF2 RHOC RHOF RNF213 RPS4Y1 RSAD2 RTP4 RUBCNL S100A12 SAMHD1 SCO2 SECTM1 SH3RF1 SHFL SHISA5 SIGLEC12 SLC15A3 SLC28A3 SLC38A5 SLC60A1 SMTNL1 SP100 SP140L SPATS2L SRC SRGAP2B SSH2 STAT1 STAT2 TAPBP TDRD7 TESC TIMM10 TLR10 TLR8 TMC4 TMEM18 TNK2 TRIM25 TUBA8 TYMP UBA52 UBE2L6 UNC93B1 USP18 VNN1 VNN2 VPS35L VPS53 VSIG10L VWF WDFY3 WDR86 XAF1 ZBP1 ZBTB5 ZCCHC2 ZDHHC14 ZFP36L1 ZNF496 ZNF579 ZNF618 ZNF628 ZNF689 ZNHIT2

Column: 41467_2025_58330_MOESM13_ESM.xlsx-DE_KNN_Overlap-Supplementary_Data_10b_Overlap_between_DEGs_between_cures_and_TF_from_Cali_and_Tumaco_and_features_determined_by_KNN; 41467_2025_58330_MOESM13_ESM.xlsx-DE_KNN_Overlap-Unnamed_2
Genes (17): ADARB2 AGRN CMPK2 CROCC2 ECHDC3 GGT5 IFI27 IFI6 ISG15 OTOF RGPD2 RSAD2 SERPING1 SIRPG SLFN5 SPATS2L USP18

Column: 41467_2025_58330_MOESM13_ESM.xlsx-DE_GB_Overlap-Supplementary_Data_10c_Overlap_between_DEGs_between_cures_and_TF_from_Cali_and_Tumaco_and_features_determined_by_Gradient_Boost; 41467_2025_58330_MOESM13_ESM.xlsx-DE_GB_Overlap-Unnamed_2
Genes (20): C4BPA CD200R1 CD274 CD7 CYP27A1 DEFA4 DUSP2 EMP1 EPHB4 FGF13 FOLR3 G0S2 GBP4 KLF4 NFKBIA PGM5 PROK2 RGCC RNASE3 TNFAIP3
